Source: Rummagene, which extracts columns of genes from supplementary tables. Genes are given as human symbols even where the study used another organism, and not in the table's order.

Genes (2129): ZNF148 MRPL12 IRAK1 DNAJB1 HLA-DQB1 AMPD2 OGDH IFRD1 POLR2H STOM CARS1 RASA4 RAB32 FCGRT ZNF638 DDX11 USP10 PRMT2 THRSP BAMBI TNFRSF1A SEM1 SPARC ZNF268 CYP51A1 PKN2 ADD2 SSR4 STAT1 COL5A2 S100P NR4A1 ATP2A2 NPC2 MT1H HNRNPA0 FPGS TOP1 HLA-DMA CTDSP2 STK25 RBMX SMAD1 ARL1 MX2 ITGB5 CITED1 ZNF32 MED12 SEC62 BLVRB GEM MPV17 TGM2 HADHB HNRNPC POLB KDELR2 UBE2L3 GCN1 TGFB1 COIL DAG1 HMGA1 ACADVL EIF2B1 LBR CUL7 TRIO LASP1 KIF5B COX17 TFPI2 PSEN2 TXNIP AMD1 IFI44L MLF2 CALM3 UBE2I CDC37 COL6A2 ARF4 NFYC UBE2N TLX1 RBMS2 CUL1 STX3 CASC3 CD58 DECR1 SERPINF1 DDX5 AP3B1 XPC RRAGA ORC1 LGALS3 PGAM1 ACOT2 EIF1 HMGN2 FUCA1 BRPF1 CDC123 IQGAP1 GMPR OGT HSP90AB1 SH3GL3 RXRB DYNLL1 VARS2 COPB2 KRT10 FKBP8 KTN1 IMMT GABRB1 RASA2 DDOST DEK SNRPD1 PPARG KHSRP FAAH GATA1 MLF1 NAMPT SATB1 CD33 MAPK1 AGER GATA3 FADD BRF2 JUP POLD2 BAK1 RPS6KA1 TARBP1 CD99 UBC STXBP3 TCHH PYGB KRT6A CRIP2 LAGE3 PFKP DPH1 OXA1L GSK3A KRT18 CDH13 AKT1 XPO1 NPTX1 ATP2B1 DDX18 TJP2 NELFE IL2RG MOGS CYTH1 HLA-A SLC1A5 H3-3B NAP1L4 SERINC3 QSOX1 ADAM15 CDK7 FDFT1 IL11 CDK13 UNC119 ARHGEF2 PPP2R2A GSTA2 CAPG USF2 SREBF2 ASPA PABPC4 RIPK1 PSMA4 POLR2A CLTA TJP1 SNRPB2 PRDX3 HARS2 C1R TPM1 PPIL2 RPL36A SLC20A1 CTNNA1 KPNB1 GTF3C1 CHI3L2 MYH9 ATP6AP1 PEX5 CD83 PCBP1 NID1 DHPS NNT CSNK1A1 ACLY ALDH6A1 INPP5D ITPK1 GSTZ1 FUBP1 ANXA7 ARHGAP4 STXBP1 NKG7 CASP4 C1D MTHFD1 MAPK3 TFCP2 PKP4 CAPZA2 BRF1 AKR1B1 CXCL2 PTPRN2 INPP5E CITED2 HTR2C CNBP TFRC SPIB PRIM2 MCM2 IL15RA SLC5A2 SLC10A1 SP3 AKAP12 PML PSD PLGLB1 FKBP1A LTBP2 PTP4A1 HSPA5 PPP5C OS9 RPS3 AIMP2 TMSB10 PKD1 AHR PPIC CCND1 ENO2 BAG1 KLC1 AP2B1 GNS MTIF2 TIE1 PPP2R5A PEPD PSMB2 SLC75A1 CNTNAP1 SNRNP70 MIEF1 CCNG1 HMOX1 TPP2 ACTG1 SNRPD3 SSR2 CDKN2D TYK2 PFN1 HSD17B3 PSME3 GYPC TM4SF1 RBP3 GTF2A2 ADORA2A RPL12 BPTF PCCA ETFA HPRT1 NACA UBA1 NBR1 RO60 CTF1 NCBP2 U2AF1 SIAH1 STAT4 CCNE1 POLG CACNB1 PPP1R8 ACO1 RGS2 MAPRE2 WASHC5 BST2 PSMA5 CBLB PSMB7 MRE11 SREBF1 MAP4 GNB3 SMTN RPS16 SULT1A3 CYP3A7 RABIF NRIP1 MTHFS HMGN1 BNIP3 CTSG APLP1 PREP VHL GYPB ARL6IP1 UBL4A SDCBP ADSS2 OAS2 LAMB1 LMAN1 PCK2 FRG1 CSTB CLCN6 DCTN6 EPHX2 APOC2 PCSK6 TNK2 LMNA CDKN2A MARCHF6 DAD1 TFE3 PNOC DYNLT1 SGK1 PPP1CB HNRNPL PTX3 ST3GAL4 SRSF4 PLP2 PSMC2 UROS SFN RALBP1 TNFRSF1B AFF1 PRCP HINT1 ALDH9A1 ARL4D EIF3A F3 HDAC2 CTPS1 RAP1A PSMD1 TSN PTH1R RPS2 NEDD8 HLA-DOA STIM1 COPS5 RHOC RBM10 NME3 NFIC NFKB1 LAMA3 CEACAM1 GPX4 PRKACA RAD23B RPS6 CDH17 CTCF STIP1 GPX1 SON RPS24 FECH AIF1 HPCAL1 CCNH RGS6 TAP1 NPC1 THRA PSMD9 PLAU GDI1 PPP2R5E CALM2 SLC4A2 MAPK14 SF3B3 G6PD POLR2E ATP5MC3 CASP3 PTPRM BCL6 RALB TUFM PIR HSPE1 SCG2 F2 GSTP1 MICB ZNF177 PPP2CB CSRP3 PRKCI RARG LYZ HAAO TIMP2 RPL27 EBP MKNK1 NFE2L2 CACNB3 SNRPN DLX4 AARS1 MFAP4 RABGGTA GNAZ PRKACB NNMT ZEB1 PYCR1 NTRK3 HSD17B10 CES1 SF3A3 DPYD EIF2S2 GTF2F2 DBI PLAT MAPRE1 SLC16A1 SLC19A1 HMGCL UBE2G1 HADHA NAT1 GLG1 TAX1BP3 PLOD2 SUMO3 BPHL AKR1C3 ATF4 ISCU MRPS31 RPS26 GRB10 ACY1 FTL CD8A SDHA DMD ARAF RND3 BRD2 PSMD2 PWP1 PSMD7 CCT4 SF3B2 PRKAR1B JUNB KRT14 IGBP1 GCLM PDHB SERPINA1 FOXM1 NAGLU IFI6 IFIT1 PCNA PPP1R10 ARHGDIB SLC4A5 PIK3R3 SORL1 COX5A HLA-E ACAA1 TLE5 SMAD2 CDC25C TOP2A ATP5F1A ITGAE NREP CD63 RPS29 UBE2V2 BCAM TNC ITIH4 APP ALDH2 CCNF JUND PMS2 SLC25A1 VPS72 DARS1 ARHGEF7 ACAA2 ILF2 DAXX TPSAB1 IVD AKAP6 TYRO3 SCN1B HIF1A MDK FAM3C ARPC1A PSMB4 POMZP3 CTSL MAML1 NPM1 PLCB4 ECHS1 EIF3B IDH3G EP300 ABCB10 ZMYND8 AOX1 VCL ASNS PPP4C PTDSS1 SP110 EMC1 APBA2 TAF9 CD81 LMNB2 SLC25A11 SLC3A1 ITGAX NR2F2 MSN CPNE1 AKT2 RPS10 SNRPA1 RPL4 S100A1 BNIP1 G0S2 ERCC3 SLC35A2 HSPB1 LONP1 SF1 GCSH IL10RB KDM5C ASAH1 MASP1 KIAA0040 ATP5F1D SNRPG CYB5A CENPE ELF3 PIGC KARS1 MCL1 CPO BLVRA CBX3 NAGA MESD RBM15B GJA4 BAD PPIA SEC23A PAK1 CAPZA1 PSG11 KDELR1 ZNF211 PSME2 HDLBP DAP3 REEP5 PPP2CA RPL10A VIM TGM3 IGF2BP3 MTMR6 TP53BP2 SRSF6 STAT5B ARFIP2 ELF2 TROAP SLPI CENPF KYNU ATRX NDUFS1 PARP1 PPP2R5C LIF PTPRF ARF6 IGF2R GAD2 MRPL19 CAPRIN1 UQCRC2 ALDOA STAT5A ME1 MAZ NUP214 SEC24C CKS2 ATN1 SHMT1 NUMB DELE1 MYL2 ITGA5 CSF1R PSMF1 RPLP0 TLK1 ARPC2 MRPL28 PIP4K2A LDHA CD53 PLAAT3 PFKM CDH1 MAP2K3 NDUFA5 SH3BP2 SYPL1 ALCAM COL1A1 CLK2 ESD TXN TPT1 SERPINB6 CD164 HSP90AA1 TCEA1 MYBPC2 LIMK2 MMP11 CDK2 FHL1 VCAN DTYMK EHMT2 GRN BMI1 NGF H1-0 MKI67 CDC16 GAS1 GNA11 RAB2A MYCBP DCTN2 DAZAP2 LAMA4 ID3 SRSF11 PTPRS ZBTB35 EPHB2 YY1 PBX2 ATF3 YWHAE GFAP ALAS1 RBBP4 TRB LRP1 ENPP2 SPTB PRIM1 ETV6 CCNB1 RPL37A PDGFRB TPM2 P2RY6 SHROOM2 HMGB1 LNPEP PEX2 PTPN12 DGKD INPP5J SRP19 HTATSF1 ECH1 HMGN4 PRCC NSMAF MARF1 ADAM9 XBP1 SRPX MPHOSPH6 TMEM94 RPL41 PTN S100A4 SKP1 TRAF4 ENO1 MAPT SLC6A11 RNF4 COL11A1 PTK2B LTA4H TRPC1 BMP1 UBE2D3 FLNA RPS5 RPL13 RELA NUP88 SRP14 LIPA CLIP1 TBCB FAM120A CCN2 ATP6V1E1 TSC22D1 ME2 PLOD1 PEA15 LGMN HACL2 POLR2J PTK7 TP53BP1 ABCA3 FOXA1 PTMS SKIC2 ADM CDH15 PYGL FASTK ACTR1A PFN2 ELN GOLGA4 IFI16 SNRPC USP4 POLR2G TUBA1A CDH4 EPHA1 PPP2R1A CDK5 CD24 TMED9 ABRAXAS2 MAP3K12 ANXA6 YWHAZ TWF1 PRMT1 ETV5 MSX1 LUM CDC25A ATP5PF SRSF5 CNTN1 EIF2S1 CHAF1A FYN DPF2 RPL31 DDR1 PSMC1 APLNR PDIA3 TRAP1 AGTR1 CSNK2B ATP6V1B2 AEBP1 PRKAR2B DMPK TAF6 GLIPR1 RCAN1 VEGFA ARFRP1 FNTA CALCOCO2 NAP1L1 PAK2 COPS8 ABL1 TIA1 FOXD1 CDH2 NR1I3 CSTF1 FSCN1 NTSR1 KRT1 MPI UBE4A RPL39 GABRA1 LPIN2 ME3 CALD1 CLTC ASIC2 ICAM3 OXTR SUPT4H1 HARS1 CCN1 HMGCR GUSB S100A10 GPX3 TLE1 SPIDR CD34 FNTB MAPK6 SRPK2 MMP14 RYK HSPD1 TM9SF2 COX11 PPP1CC GOLGA1 MARK2 CRY1 PLD3 PTPN6 EPOR PVALB CRYZ ADK ARHGEF5 PTMA NGFR MYD88 MAN2A1 DAP RPL9 SDC1 GNAQ APOA1 ITSN1 TIMM17A RABGGTB BTN2A1 COL4A2 ELANE ABCE1 IFI30 TKT TRIM10 RPL29 ACTB GLRX TMED1 ECE1 EPHB4 SAP18 PI4KA SEMA3B SLC25A6 INPPL1 ORC3 IL4R ATP5MC2 ACVR1 HSD17B4 VBP1 EXOSC10 CCT8 EXT2 RPS28 ATXN1 FN1 PSAP CHD4 RHEB COL16A1 TAF1B DDT CRHR1 DDX39A TTC1 FGR PLP1 IL6 KIFC1 AP3S1 IL1R1 TFF3 GABPB1 C1QBP PBX1 EEF1G CBFB NEDD4 FBN2 EBI3 CCT6A GALNT1 PTPRA LCP1 PLEC BTG2 PICALM NAE1 NFE2L1 CXCL12 GBE1 MYH7 PTGER3 HLA-F DUT CALR DMWD DUSP1 NAIP LGALS1 TACSTD2 TXNRD1 SYT1 UBE2H PTPN1 FAH WARS1 MPP3 UCHL3 ASS1 RPA2 LYN EPS8 ZNHIT3 THOP1 FBN1 CRMP1 ARHGEF12 SSRP1 NID2 COX7C THBS1 HMGB2 HSPA4 NOTCH4 GTF2F1 KRT8 GNL1 NUCLEOLIN EGR1 SSB FGFR1 EWSR1 RPL21 SFTPA1 NRCAM TUBB GTF2E2 ERCC8 HTT SLC35A1 ERCC5 GALC LMO4 DYNLT3 ZNF76 LIG3 PXN TNFSF10 PCBP2 SLC7A5 APLP2 TRIM28 FABP3 CSNK2A1 SNTA1 KEL NOS3 PUDP CDR2 TSPAN8 PSMC5 GNB2 PHKA2 CLPP COPB1 DNAJC2 SMAD4 ID2 MADD HMBS SAT1 FOXF2 TNFAIP2 SS18 GFUS BCKDHA USP11 ST6GALNAC2 EEF1A1 MAPK9 CSK PTPN9 NPR2 NCOR2 MYBPC1 CFDP1 CYFIP2 GRB2 NEU1 MAPK8IP2 SPEG EIF4A1 DNTTIP2 HSF2 MPG ATP1B3 WAS AK1 BRD3 FMOD CAD P4HA1 AHCY CSNK1D COPA FXR2 UPF1 PSMD8 APEH EDC4 TLE4 YLPM1 BLMH FUT4 GJA1 IFNAR1 RPL17 FKBP2 ATP5PB HADH MAT2A KIF23 SRPK1 GAA DPYSL2 TUBG1 IGLL1 MAG ITGA3 SRPRA PWP2 BTG3 RASA1 CASP9 NR1H2 PDK2 ATF2 POLA2 RAC2 TRO ADD3 APOBEC3B TFAM ETF1 RPL18 AGFG1 GRK6 FCGR2A CAPNS1 CAV1 THAP11 CFHR1 CDC25B MLANA FHL2 ACYP1 LPIN1 PSME1 HYAL2 UBE2A EZH1 ITPRID2 NR2F6 GPS1 GLMN SFSWAP BCL2 ZBTB17 KRT7 RARA PDE4B SQSTM1 RGS3 IDE TIAL1 UQCRB CD151 PLK4 NMB TMEM115 DNASE1L1 UBA7 EIF2B5 PSIP1 MYO1C ESRRA HYOU1 RALGDS MMD HBEGF ELOA PRRX1 SF3A1 ERBB3 MGMT CD9 ANXA4 CTSA SET ELF1 CSNK2A2 TCF4 NME1 PNRC1 STX5 ATP6V1F MDH1 TFDP2 MXI1 ATP1B1 ZSCAN21 CDK11B UROD TTC3 RPN1 ABCC1 LCAT CD37 CELF2 METAP2 PTPRK COX7A2 PDX1 ANP32A RFX5 ZNF133 IFITM2 XRCC4 SELENOW PLCG2 ICAM1 PON2 GADD45A HSPA9 RTN1 EXOSC9 PTTG1IP HMGA2 NR1H3 ERBB2 HMGN3 PPP4R1 RPL32 NDUFA9 GSTT2 MATN2 PSMB1 COX6B1 PKN1 MEF2C ADAM10 ARHGEF1 SLC9A1 TAF4 RGL2 P4HB ARNT TNFAIP1 PSMA2 EIF4A2 CAPN2 CBS COX6C RHOA IL32 ETS2 RCC1 GNG10 DPM1 RPL28 GABPA FKBP4 PSMB6 BIRC3 GSK3B YBX1 FOS ARCN1 ITGA7 MTHFD2 CD52 EMC2 NR1H4 SSBP1 VAT1 RFC4 CPSF1 CSRP2 HCFC1 RHOG HERPUD1 LOX LRP8 ZIC1 CDH3 FLII BCAP31 CD55 LARP4B KPNA1 PROCR ST13 SRD5A1 NEK2 GGCX CUL4A FGFR4 MAP2K1 MED21 SPINT2 CDK16 ARHGDIA FCGR3B PRPS2 CAPN1 TRIB2 SMC1A PCGF2 DDX39B COX6A1 VAMP7 CKB ANXA2 SMPD1 FOSL1 BECN1 RPL3 ATF6B BLTP2 CYC1 TNFAIP3 NDRG1 GLUL PHKA1 UBE2K PSMD4 CMTR1 MCAM G3BP1 ALDH1A3 FTH1 DBT RANBP2 SRI TAGLN NUDT1 F8A1 LTBP1 NCAM1 TRAF6 NOS1 RACK1 TRAF3 FXN PCCB CD47 GYS1 TRAF1 NMT1 PSPH SSR1 SERPING1 CANX IK KDSR ATIC RBBP7 RING1 RAB11A UQCRC1 SAFB HSPA2 ALDOC AKR1A1 CTBP1 DGKZ SDC4 CTBS GNAI2 MCM7 KLF10 SCARB1 RBM4 FOXG1 H2AC6 TFAP2A EIF4G1 GTF2I CETN2 SP1 MICA RPL18A SUMO2 RANBP1 LAMP1 SST PRPSAP1 UBE2V1 LRRC41 LY6E PPP3CA PIN1 NR3C1 PRKD1 UBA52 MGP CBR1 CEBPD PEX19 PGK1 IGF2 RAD21 ASPH HSPB2 EIF2B2 PSMB5 PITPNA FGB GATA2 SORD PHB1 CLEC2B SMARCA1 CDKN3 AMPD3 PPIB DRG2 NPY1R PPP2R1B INA CHKB RNF10 HIVEP2 MSX2 ADCY7 TCEAL1 PRDX1 RPA1 APOC3 UCHL1 HNRNPD CFB SLC9A6 UFD1 WASF3 CHRNB1 CTRL CAMLG CKS1B CASP8 KDELR3 RPGR MAP3K11 FCGR2B CLN3 TGFBR2 RER1 TARBP2 SERPINE1 SEC13 RAB5A PABPC1 CA2 POLR2F XRCC1 CDK8 RAC1 EIF4B PRNP SP2 SNTB2 UBE2S RPL23 VRK2 ITPR3 IDI1 MT1E SRSF7 GRB7 PFKFB3 TNNC1 LAMB2 PRDM2 ZMYM3 NAF1 HK1 LITAF TYMS PSEN1 COX5B USP5 TCF12 CDC34 EEF1B2 GLUD1 DPP6 SC5D RPL27A SNRPB EZH2 FCGBP BST1 GATM FOXK2 MLEC TST RPS9 GSTM5 TMPO BTG1 TAF1C CDK9 COL9A2 CXCL8 DYRK1A AP2M1 SNAPC2 SERPINH1 AGL ARF5 COL2A1 CXCL9 HSD17B1 PLCD1 RPSA TRIP12 KIAA0232 PITPNB ATP5F1C STMN1 MCM5 MAP3K4 CD40 HES1 MBTPS1 DAB2 ALDH3B2 ZFP36 MAPKAPK2 RAB6A IMPDH2 RPL19 RPS8 QDPR GPKOW TPM4 PPT1 ROM1 GSE1 GLO1 STK3 APOC1 THBS3 ABCC2 MMP19 SLC2A5 GOLGB1 RAB33A VDAC1 PTS COL14A1 TCTA HIVEP1 EIF4H TPR PLS1 PSMA3 LIMS1 ZNF146 PHKG2 BRAF TCF3 CUL2 CYP4A11 CYP2A6 SUMO1 DNASE1L3 DHX38 BCR WRN ADD1 COL18A1 PRKCQ IL13RA1 FBXO9 FKBP5 AK3 CYP1B1 CD82 MAP2K5 GOT1 CSNK1E AZGP1 ABCD3 ATP6V0B AQP1 CHN1 FAS PCBD1 ERF MAN2B1 DPYSL3 CAT ETV4 SPTAN1 EEF2 ARPC4 GFPT1 RAF1 GAPDH RNASE4 GTF2H1 SRSF2 ERCC2 SFPQ CFL1 TMED2 SERPINA3 EPHA2 HNRNPM PRMT5 HSPA1L FIG4 KRR1 CIRBP TALDO1 NPEPPS CDK10 MARK3 BDH1 AP3M2 TRA2A BMPR2 ARL3 NONO TDG STAT3 UQCRH DNM1L DDX1 ACP2 NET1 AHSG CDO1 SLC11A2 RNPS1 DDB1 RAB35 THY1 ADAR BPGM DAPK1 IARS1 ARSA ARHGAP1 PDLIM4 HLA-DRA CDK4 PSMD11 MTA1 CDKN1A PFDN4 FES SMARCA2 CRABP1 NKX2-1 MPP2 NXF1 TMED10 CSF1 ETFB PBX3 HLA-DRB1 MTOR PPID KAT5 H2AZ1 B2M MRPL3 PDHA1 FGFR3 SAA1 DCAF8 GNB1 SERPINA6 POLR3D EIF5 QPCT PSMA6 TOMM34 PRKAG1 ITGB3BP PFDN5 SUPT6H PIGF ADORA2B H3-3A PRKCZ PTPN5 METTL1 HSD17B8 UGP2 DGUOK COMT ATP6V1A DYRK4 AUH PRDX4 IKBKE HNRNPA1 APOD PIGH TGFBI SCNN1A PHB2 HPCA MLLT11 PDE6G PIK3R2 IDH2 EMD GAMT IGFBP4 LIG1 ITGA9 NNAT FAM50A APRT NAPA SLC25A3 FXR1 CD3D IFNGR2 PSMA1 ADRB2 RUNX1 MSH2 PPP2R3A GPC1 CYTH2 SLC39A6 XRCC5 NCKAP1L AMFR PMAIP1 CA9 NCOA4 DLAT RCN2 PTPN7 AAMP MMP15 STARD3 TBCE PNMT GUCA1A GLDC TAGLN2 DBN1 DUSP4 CASP7 LHFPL2 SMARCB1 E2F3 MYL11 PAICS RUBCN DUSP6 IGL WEE1 VEZF1 COX8A SHB MIF AIMP1 KLF6 ATP5PO THBS2 SEC61B SLC31A2 C3 EMP2 IGFBP3 PNN PDGFRA FGFR2 BTN3A2 GAS6 ADARB1 LMAN2 CCNA2 BIRC2 NR2C1 MAT1A TAF11 POR SIRPA GJB1 MYL6 YARS1 PAM TCEA2 TSFM RPA3 PLAUR ATF6 HNRNPA3 PTPRN PMP22 GPNMB SMN1 NUCB2 TAF12 OAS1 HTRA1 LEP MYL12A EMP1 AP3D1 HSPA1A PDLIM1 DNM2 DDX17 CNN3 GPSM3 IDH3A VAMP3 ANK3 RBM3 AKAP1 APEX1 PTPRU MRPL23 CTSC IQGAP2 BMPR1A FLNB RCN1 GCK ERH GTF2B GOT2 ALDH7A1 ACADS HLF PPAT C6 AP1B1 SEPTIN7 BCL7B RRM2 TAX1BP1 RNH1 SOX4 TSG101 SLC15A2 SRSF9 CCL4 GART SNRPD2 PKM SERPINB5 SP100 PRKCD IRF1 ALDH3A2 HLA-B ECI1 AQP3 CRYAB HNRNPA2B1 DGKA DDR2 PLPP3 RAB13 PCMT1 MEN1 IER3 GABRE CCNI IL1R2 SLC23A1 SLC25A5 MT2A TESK1 GTF3C2 VASP PRKDC SPOCK1 ROR1 UTP14C PKD2 RXRG CCND3 HNRNPK SNW1 ENOX2 BABAM2 UCP2 SRP9 HERC1 IRF3 RAD9A FOXO4 IRF9 SLC2A3 POLR2C LGALS3BP PIM1 ACO2 FAM168A CNP FLOT2 CLNS1A FLT1 CBX1 PTP4A2 TMBIM6 YBX3 ATP5MC1 SMARCC1 TMSB4X NUP153 GRSF1 SRSF3 CAST CCT3 MVD EXTL3 NTRK2 EPRS1 TCF20 LDHB FEZ2 NUTF2 SOD1 UPP1 SRF DDO TERF1 PLK1 CSTF3 PGM1 SGSH RFC1 RAD23A RGS4 PCDH1 GOLIM4 TRA ANXA11 TMEM97 POLR2K TARS1 RFC3 ADORA1 CRAT CSE1L SNX1 NCOA1 TOP2B GPI RRM1 ACSL1 PPP2R5B DCTD MCM6 DDB2 MYBL2 RPN2 ZYX HSPG2 SHC1 RPLP1 TNPO1 PSMC3IP RB1 FABP5 PHC2 PCSK7 NARS1 SKAP1 PXDN EZR ANXA1 IMPDH1 ILK POLD3 AP2S1 HUWE1 RPS15 NQO1 HBB IFITM1 MUC1 CTTN CDH5 GALT CREB1 IER2 EPHX1 PDCD2 NUBP1 LTBR MLH1 BIN1 INHBA FUT8 S100A11 RPS18 GLB1 PPT2 SHMT2 FMR1 ZNF174 PTOV1 PRKAR1A KLRK1 KRT5 TBCC SPP1 AXL KAT2A GSS CDR2L HNRNPF PPIG MAN2A2 DHX9 ITIH1 GSTM4 IL1RN PGRMC1 LRPAP1 STX4 HOXB5 IPO5 ABLIM1 DVL3 EIF3E CLUL1 TBP PSMD5 TRA2B EEF1D COG2 B4GALT1 HLA-DQA1 CHRNA7 ITGA6 RAB4A EFNB1 CUL3 MGLL GMFB PTPRR NCOA6 BSG MME MAD2L1 C1S XRCC6 RARS1 USP14 NFIL3 RIDA GUK1 COL6A1 GALE ARF3 GSN ODC1 ACTR1B EMG1 RAE1 KPNA2 RBM25 INPP1 RPL6 DUSP3 DDX21 CEBPZ TYR SEPTIN2 CDSN PKIA SPTBN1 PTPA CHMP1A MNAT1 CCL7 CDK6 RPL34 PPP3CB RPS3A TGFB3 USP8 CPB1 UNG ACTN1 BCL2L1 PCM1 ITGAL EPHB3 DR1 MYL1 SLC35B1 FOSB RELB YWHAQ COX7B ALDH5A1 CPT1B GSPT1 MFGE8 E2F4 IGFBP6 PSMB8 TIMP3 HNRNPU EIF3C SURF1 LAMP2 SEC23B PRL EXT1 UBE2D2 ATP6V0A1 EIF4G2 KRT19 HSF1 CTSH BTN2A2 PGC OCRL CIB1 IRF2 LTC4S PPIF
Column: gb-2003-4-12-r82-s5.xls-UniGene_information-V4
Caption: An Excel file (Additional data file **5**)  Additional data file 5An Excel file that gives a summary for the UniGene-matched pairs  Click here for additional data file

Genes (15): CD24 HLA-DRB1 TYR S100A11 CD9 COL11A1 LGALS3 NNMT FN1 SPP1 TNC SERPINA1 UCHL1 COL5A2 PLAU
Column: gb-2003-4-12-r82.nxml--Gene_name
Caption: for the correlation coefficients of cDNA-oligo pairs mapping to the same UniGene cluster (Figure **2**)  Gene-by-gene summary of correlation statistics between UniGene-matched cDNA- and oligo-array genesTYRLGALS3UCHL1HXBCD24SERPINA1COL11A1NNMTS100A11CD9HLA-DRB1SPP1COL5A2PLAUFN1

Paper: PMC329421
